Source: Rummagene, which extracts columns of genes from supplementary tables. Genes are given as human symbols even where the study used another organism, and not in the table's order.

Genes (9): TLR4, TLR5, TLR3, TLR8, TLR10, TLR1, TLR2, TLR9, TLR7
Column: main.nxml--TLRs

Paper: PMC7550173
